Gene lists read by software from the paper's tables and supplementary files (Rummagene). Names were converted to human gene symbols, whatever the organism studied; row order is not kept.

Genes (184): AASDH, ABT1, AFF1, ANAPC7, ANP32A, APEX1, ARL5B, ASB7, ATRIP, BAG5, BCL11A, BET1L, BMP5, BRCA1, C4orf36, C4orf46, CCDC174, CCDC184, CDK8, CDKN2C, CEBPB, CEP192, CEP290, CEPT1, CHEK1, CHERP, CIAO3, CLEC16A, CNIH2, COA8, COX4I1, CRLS1, CTNNBL1, CWF19L2, CYB5D2, CZIB, DCAF8, DDI2, DGCR6L, DLAT, DNAI7, DNAJC19, DNTT, DPH5, DPY30, DRAM2, E4F1, EED, EEF1G, EIF3D, EIF3K, EIF4B, ELP3, EMC8, EPC2, EPRS1, ESYT1, ETFDH, ETFRF1, FAAP100, FAF1, FAM174B, FAM229B, FKBP15, FKTN, GGCX, GNL3, GOLGA7, HAX1, HM13, HMGA1, HOXA10, HOXA9, HS2ST1, IFT122, IPO8, ITFG1, KIAA2013, KIFBP, KLHDC9, KLRC2, KMT2A, LEO1, LINS1, LRRCC1, LSM4, MAP4K1, MBD4, MCTS1, MED29, MEF2C, MKS1, MPC1, MRFAP1, MRFAP1L1, MRPL15, MRPS12, MRPS16, MT-ND6, MYB, MYC, MYO9A, MZF1, NAA30, NAALADL2, NBR1, NCOA5, NDFIP2, NDUFAB1, NDUFS5, NEURL4, NME1, NOAZFP, NOL6, NSUN5, NSUN6, NUDT9, PAF1, PARG, PARP1, PBRM1, PCNX4, PDE4D, PDPR, PDSS2, PHAF1, PHF6, PHF8, PHKB, PIGK, PKN2, PPP5C, PSMB6, PSMD8, RAD52, RALGAPA1, RBM33, RIOK2, RNF111, RNF139, RPS16, RPS6KL1, RUNX1, SARS2, SELENOF, SENP8, SET, SFR1, SLC31A1, SUPT5H, TAF13, TAF1A, TAF5, TAFAZZIN, TBC1D23, TBC1D8, TCEA1, TCF4, TGDS, TIMM23, TIMM23B, TMEM177, TMTC3, TOMM7, TRAPPC5, TREX1, TSEN2, TTC23, TTI2, TUBE1, TXNL1, UBR1, USP48, UTP14A, UTP25, VAMP8, WDR7, ZC3H10, ZC3H15, ZEB1, ZMAT2, ZNF862, ZNHIT6, ZZEF1
Column: pone.0296328.s002.xlsx-Sheet_1_-_setbp1_target_cor_clu-Unnamed_1
Caption: we selected three k-means clusters by both the elbow and Trace(W) method (S1 Fig, **S2 Table**)  Target clustering and correlations.SETBP1 target genes clustering assignment by GTEx gene expression across tissues and correlation to SETBP1 gene expression.(XLSX)  Click here for additional data file

Paper: PMC10760659
